Gene lists read by software from the paper's tables and supplementary files (Rummagene). Names were converted to human gene symbols, whatever the organism studied; row order is not kept.

Genes (14): CPSF1 GEMIN4 HNRNPA0 LSM4 LSM5 NUDT21 RBM8A SF1 SNRNP25 SNRPN SNU13 SRSF11 SUGP2 TARDBP
Column: v1.xml-Table_I-Gene_Symbola

Paper: PMC3711638
